Paper: PMC8560827
Source: Rummagene, which extracts columns of genes from supplementary tables. Genes are given as human symbols even where the study used another organism, and not in the table's order.

Column: 41420_2021_724_MOESM4_ESM.xlsx-Sheet1-Unnamed_4
Caption: miR-576 were predicted using databases such as TargetScan (http://www.targetscan.org) and miRDB (http://mirdb.org/) (Supplementary Table **1**)  Supplementary table 1
Genes (155): ABHD18 ACTR2 ACVR1B ADAMTS3 ADAMTS5 AFTPH AHR APPL1 AQP4 ARHGAP11A ARHGAP5 ASPH ATP6V1G1 B3GNT5 BCAT1 BKGD BOLL C10orf88 C21orf91 CA8 CAMK4 CAST CCDC148 CCSER2 CDK17 CDK6 CENPS CERK CHIC1 CKAP5 CMYA5 CNTNAP2 CUL3 CUX2 CYYR1 DBT DCP2 DDHD1 DDX42 DGKH DIAPH3 DNAL1 DSE EFNA5 EIF4A2 ENY2 ETNK1 FAR2 FBXL17 FDX1 FGF2 FLI1 FMR1 FREM1 FUT9 FZD3 GAS2 GDAP1 GOLIM4 GOSR1 GRM5 HACE1 HBS1L HDAC9 HDGFL3 HEXIM1 HOOK1 HPRT1 HTR1F ICA1L IGDCC4 IGF2BP2 IKZF5 IPMK ITGBL1 ITPRID2 JADE2 KCNMA1 KCNQ5 KLF10 LARP4 LEPROT LONRF2 LPP LRP2 MACIR MAP7 MAP9 MGAT4A MIPOL1 MRPS7 MTSS1 N4BP2 NAMPT NCEH1 NDFIP2 NDST3 NECAB1 NEXMIF NFAT5 NFXL1 NR4A3 NRIP1 PAPOLB PCDHB2 PCGF5 PJA2 POLR1D PTPN4 PUM2 PWWP3B RB1 RBL2 RBMS3 RC3H1 REEP3 RFX3 RGS5 RNF138 RSRC2 S1PR3 SAMSN1 SCAF11 SCAI SGPP1 SINHCAF SIX2 SLC5A12 SLC6A14 SP4 STAU2 SUMO2 TDRD7 THAP5 THRAP3 TM9SF3 TMEM33 TMF1 TMPO TOMM70 TOX TRIM33 TSHZ3 UBR3 VEGFA WDR33 WDR72 YIPF6 YTHDF3 ZC3H12C ZDHHC17 ZEB1 ZFP30 ZMAT3 ZNF507

Column: 41420_2021_724_MOESM4_ESM.xlsx-Sheet2-Unnamed_2
Caption: miR-576 were predicted using databases such as TargetScan (http://www.targetscan.org) and miRDB (http://mirdb.org/) (Supplementary Table **1**)  Supplementary table 1
Genes (358): ABHD18 ACP3 ACSL3 ACTR2 ACVR1B ADAMTS3 ADAMTS5 AFTPH AGGF1 AHI1 AHR AK7 ANKRD28 ANKRD29 APH1B APPL1 AQP4 ARGFX ARHGAP11A ARHGAP18 ARHGAP5 ARMC3 ASPH ATP6V1G1 ATPSCKMT AVL9 B3GNT5 BACE2 BCAT1 BKGD BLZF1 BMP2 BOLL BRWD3 C10orf88 C1GALT1C1L C21orf91 C4orf46 CA8 CADM2 CAMK4 CAPS2 CAPZA2 CAST CAV1 CCDC148 CCDC39 CCSER2 CD164 CD38 CDCA4 CDH11 CDK17 CDK6 CEBPZOS CENPS CERK CETN3 CFAP97 CHIC1 CIP2A CISD2 CKAP5 CLOCK CLTC CMYA5 CNTNAP2 COBLL1 COMMD6 CPNE3 CRISPLD1 CUL3 CUX2 CXADR CYYR1 DBT DCLK1 DCP2 DDHD1 DDX42 DGKH DIAPH3 DNAL1 DSE E2F6 EFCAB11 EFNA5 EGF EIF4A2 ENAH ENKUR ENY2 EPHX4 ERICH3 ETNK1 F9 FAM169A FAM241A FAR2 FAXC FBXL17 FBXO42 FDX1 FGF2 FLI1 FMN1 FMR1 FNDC3A FREM1 FSTL5 FUT4 FUT9 FZD3 GAB1 GAS2 GASK1B GCFC2 GCLM GDAP1 GDAP2 GOLIM4 GOPC GOSR1 GPATCH11 GRB10 GRIN2A GRM3 GRM5 HACE1 HBS1L HCFC2 HDAC9 HDGFL3 HDHD2 HEXIM1 HIPK1 HOOK1 HPRT1 HS3ST3A1 HTR1F HYCC2 ICA1L IGDCC4 IGF2BP2 IKZF5 IL6ST INSIG1 IPMK IRAK3 ITGA4 ITGA6 ITGB8 ITGBL1 ITPRID2 JADE2 KAT6A KCMF1 KCNA4 KCNMA1 KCNQ5 KCTD4 KLF10 KLF3 KLHL15 KRR1 LAMP2 LAMTOR3 LARP4 LCLAT1 LDB2 LDLRAD3 LEPROT LONRF2 LPP LRP2 LRRCC1 LUM LUZP2 LY6K LYSMD4 MACIR MAP7 MAP9 MAPK8 MECP2 MEGF11 METTL9 MGA MGARP MGAT4A MIPOL1 MMGT1 MMP20 MOB1B MRAS MRPL42 MRPS7 MSANTD3 MSX2 MTSS1 MYO5B N4BP2 NALCN NAMPT NBPF1 NCEH1 NCK1 NCKAP5 NDFIP2 NDST3 NECAB1 NECTIN3 NEXMIF NF1 NFAT5 NFXL1 NLK NPR3 NR3C1 NR3C2 NR4A3 NRIP1 NUFIP2 ODF2L ONECUT2 PAPOLB PCDH10 PCDH17 PCDHB2 PCGF5 PCLO PDE12 PDS5A PDXDC1 PER2 PEX5L PGGT1B PHF6 PIAS1 PIMREG PJA2 PLCL1 PLEKHA8 PLRG1 PNRC2 POLDIP2 POLR1D POU2F1 PPM1A PRPF38B PRPF40A PTPN4 PUM2 PWWP3B PXYLP1 RAB11A RB1 RBAK-RBAKDN RBL2 RBM38 RBMS3 RC3H1 REEP3 RFX3 RGS5 RIOK3 RNF138 RORA RSRC2 RTL3 S1PR3 SALL3 SAMSN1 SCAF11 SCAI SENP7 SGPP1 SI SINHCAF SIX2 SKIL SLC10A4 SLC16A7 SLC4A7 SLC5A12 SLC60A1 SLC6A14 SLC7A11 SLC9A4 SLCO4C1 SNX10 SNX31 SOHLH2 SORL1 SP4 SPIN1 STAU2 STXBP3 SUMO2 SUMO4 SYTL2 TASOR TCAIM TDRD7 THAP5 THRAP3 TM9SF3 TMEM14A TMEM196 TMEM33 TMEM38B TMF1 TMPO TMTC3 TNFRSF11B TOMM70 TOX TRDN TRIM23 TRIM33 TRIP11 TSHZ3 TTC3 TULP4 TXNDC16 UBE2J1 UBE2O UBR3 USP47 VEGFA VIRMA VTA1 WDR33 WDR72 WWP2 YBX1 YIPF6 YTHDF3 ZBTB35 ZC3H12C ZDHHC17 ZDHHC21 ZEB1 ZFHX4 ZFP30 ZFP82 ZFX ZHX1 ZMAT3 ZNF146 ZNF181 ZNF273 ZNF326 ZNF507 ZNF670 ZNF770 ZNF805 ZNF850
